Gene lists read by software from the paper's tables and supplementary files (Rummagene). Names were converted to human gene symbols, whatever the organism studied; row order is not kept.

Genes (12): IL5, CCL7, CCL5, IL9, IL10, TSLP, CCL8, MIF, TNFSF14, CCL13, CCL17, IL4
Column: ijms-27-00762.nxml-Table_1-Target

Paper: PMC12840925
